Gene lists read by software from the paper's tables and supplementary files (Rummagene). Names were converted to human gene symbols, whatever the organism studied; row order is not kept.

Genes (831): A4GALT, AAAS, ABCA2, ABCC3, ABHD12B, ABHD13, ACADVL, ACTG1, ACTN3, ADAM19, ADAMTS1, ADAMTS15, ADAMTS9, ADAMTSL3, ADGB, ADGRG2, ADGRG3, AFAP1, AFM, AGL, AGO1, AGPAT5, AGXT2, AHNAK2, AKAP3, ALDH1A3, ALKBH1, ALKBH2, AMIGO2, AMPD2, ANKIB1, ANKRD11, ANKRD13C, ANKRD36, ANKRD44, ANKZF1, ANO3, ANO5, AP2S1, AP4B1, APC2, APOB, APOBEC4, AQP4, ARFGEF2, ARHGAP10, ARHGAP12, ARHGAP17, ARHGAP22, ARHGAP42, ARHGEF10L, ARHGEF16, ARMCX4, ARMCX5-GPRASP2, ARPC3, ARSA, ARSL, ASCL1, ASXL1, ATAD3B, ATAD5, ATF2, ATP13A3, ATP13A4, ATP1A4, ATP6V1B1, ATP8A1, ATP8B1, ATRN, ATXN2, BAG2, BAHCC1, BAZ1B, BBS7, BBX, BCAR3, BCL11B, BEND5, BICDL2, BICRA, BLTP1, BLTP2, BRINP3, BSN, BTNL9, C10orf71, C12orf42, C22orf39, C2orf78, C8B, C9, CACNA1C, CACNB3, CALD1, CALR, CAMK2B, CAMK2D, CANX, CARD10, CASP2, CASP8AP2, CBFA2T2, CBX2, CC2D2A, CCDC157, CCDC158, CCDC178, CCDC183, CCDC40, CCDC57, CCN2, CCNB3, CD163L1, CD1E, CD27, CDH23, CDK5RAP1, CDKL5, CDKN3, CDT1, CEACAM18, CEACAM5, CECR2, CELA2B, CELF5, CELSR1, CELSR3, CEP164, CEP85, CFAP251, CFAP74, CFHR2, CGN, CHAC1, CHAF1B, CHD3, CHD4, CHD6, CHEK2, CHN1, CHRD, CHST14, CHTF18, CIAPIN1, CIT, CKB, CLASP2, CLASRP, CLCN2, CLIC2, CLIP1, CNGA3, CNKSR1, CNP, CNTD1, COG4, COL14A1, COL18A1, COL20A1, COL2A1, COL8A2, COPS2, COQ10A, CPT1A, CREB3L3, CRIM1, CRISPLD2, CSMD2, CSNK1G3, CSNK2A3, CTAGE1, CTBP2, CTC1, CTCFL, CYBB, CYGB, CYP8B1, CYRIA, DACH1, DAGLB, DAPK1, DCAF4L2, DCAF5, DCAF6, DCC, DCTN2, DDX60L, DENND4A, DENND4B, DERL2, DERPC, DIAPH1, DLC1, DLGAP1, DMRTA2, DMRTB1, DNAAF4, DNAH14, DNAH17, DNAH2, DNAH6, DNAH7, DNAH9, DNAJB4, DNAJC10, DOCK7, DOCK9, DOHH, DOK2, DOK3, DOK7, DOP1A, DPM1, DSG1, DSG4, DUSP5, EBF2, ECM1, ECPAS, EEF1A1, EFCAB12, EGF, EID3, EIF4EBP1, ELF4, ELL2, ELOA2, ELP2, EMC1, EMC9, ENPEP, EPB41L4A, EPB41L5, EPOR, ERP27, ESPL1, ESS2, ETV3L, ETV6, EXD1, EXOC7, EZH2, F13B, FAHD1, FAM114A1, FAM135B, FAM161A, FAM170B, FAM177B, FAM186A, FAM199X, FANCD2, FASN, FAT2, FBXL14, FBXL17, FBXO38, FBXO6, FBXW10B, FCSK, FDXACB1, FER, FFAR1, FIG4, FKBP9, FKRP, FOXC2, FRMD3, FSIP2, FTO, FZD10, GABRR3, GAK, GAPT, GATA6, GCC1, GCLC, GCNA, GFAP, GGCT, GIGYF2, GJA5, GLUD2, GMIP, GNA11, GNRHR, GOLGA6C, GOT2, GP1BA, GPAM, GPATCH2, GPC3, GPR161, GRB14, GRM2, GRM5, GSPT2, GSTA2, GTF3C1, H2BC13, H3C7, HADHA, HAO2, HAS1, HAUS3, HCN1, HECTD4, HECW2, HELLS, HELZ, HEMK2, HES1, HJV, HLCS, HLX, HMCN1, HMCN2, HMGB2, HMGCL, HNMT, HOXC12, HRNR, HSP90B1, HTR2B, HYCC1, IDI1, IFITM3, IFNA8, IGDCC3, IGF1R, IGFBP6, IHH, IK, IL10RA, IL12RB1, IL18RAP, IL32, IL34, IL7R, IMPG2, INF2, INO80D, IPO5, IQGAP3, IRF5, ITGB5, ITSN1, JAG1, JAK2, JMJD6, JUND, KANSL3, KAT6B, KCNC1, KCNH8, KCNJ15, KCNK7, KCNQ3, KCNS3, KCTD21, KDM5B, KEAP1, KIAA0319, KIAA1217, KIAA2012, KIF15, KIF1B, KIF20B, KIF26A, KIF3B, KIF4B, KLF7, KLHL15, KLHL35, KLLN, KMT2D, KRT18, KRT3, KRT6C, KRT81, LAMA3, LAMA5, LAMB3, LAMC2, LARGE2, LARS2, LCA5, LCE3A, LHFPL4, LIMCH1, LINGO3, LINS1, LIPE, LMAN2, LMNB1, LPO, LPP, LRBA, LRIG2, LRIT3, LRP1B, LRP5, LRP6, LRRC34, LRRC40, LRRC55, LRRC66, LRRC8E, LRRC9, LRRN3, LRTM3, LTA4H, LTBR, LYVE1, MAB21L4, MACROH2A2, MAN2C1, MAP3K11, MAP3K19, MAP4K2, MASP1, MAZ, METAP2, MIB2, MICAL3, MIPEP, MIS18BP1, MISP, MKI67, MMS22L, MOGS, MOSPD2, MPHOSPH10, MRAP2, MRGBP, MRNIP, MROH5, MRPL16, MS4A2, MSL3, MT1E, MTCH1, MTHFD1L, MTREX, MUC5AC, MYH2, MYLK2, MYO16, MYO18B, MYO1A, MYO5A, MYO5B, MYOG, NAALADL2, NADK, NALCN, NBEAL1, NCAPD2, NDUFV3, NEB, NEIL3, NEK9, NEU2, NF1, NFE2L2, NFIL3, NGDN, NID2, NIN, NIPBL, NKX2-1, NLGN2, NOL6, NOTCH1, NOX3, NPHS1, NPRL3, NPTX2, NPY5R, NR3C2, NRXN2, NSD1, NSD3, NSMF, NTHL1, NUP160, NXPE2, OBSCN, OGT, OPA1, OR10G3, OR11G2, OR2A25, OR2B11, OR2T35, OR4M1, OR51I2, OR7G1, OR9Q2, OTOF, OVCH1, P4HA2, PAK2, PAPPA2, PARD3, PCDH11X, PCDH15, PCDHA4, PCDHGA10, PCED1A, PCED1B, PCIF1, PCNX1, PCSK5, PDE11A, PDE4A, PDHA1, PDLIM2, PDP1, PDZD8, PEG3, PEX12, PFAS, PFN2, PHF20L1, PHKA1, PHLPP2, PIAS3, PICALM, PIDD1, PIGV, PIK3CD, PKD2L2, PKDREJ, PKP1, PLA2G4C, PLAGL1, PLCB3, PLEKHA6, PLEKHG1, PLOD1, PLPPR3, PLXNA4, PLXNB3, PMEPA1, PML, PMM1, PMVK, PNPO, POC1A, POC5, PODN, PODXL, POGLUT1, POLQ, POLR2A, PORCN, PPFIA2, PPM1E, PPP1R37, PPP2R5D, PRAMEF19, PREPL, PREX1, PRKAR2A, PRKG2, PRMT8, PRMT9, PROB1, PRODH2, PRPF6, PRR12, PRR14, PRR23B, PRRT3, PSMD1, PSMD5, PTCH2, PTGR1, PTK7, PTPRF, PTPRH, PTPRN2, PTTG1IP, PUM3, PURB, QTRT2, R3HDM1, RAB40A, RAB43, RABGGTA, RAD50, RAD51B, RADIL, RADX, RAG2, RANBP2, RASA2, RASAL2, RASGRP2, RAVER2, RAX, RBM15, RBM24, RBP3, RD3, RECQL4, REV3L, RFLNA, RGL4, RGR, RGSL1, RHAG, RHOT2, RIMS1, RNASEL, RNF17, RNF213, RP1L1, RPL22, RPL8, RPS6KA1, RSKR, RSU1, RTEL1, RTN1, RUBCN, RUBCNL, RUNDC3B, SACK1C, SAMD11, SBF2, SCAF8, SCN10A, SEC11C, SEC63, SERINC1, SEZ6, SF3B1, SFMBT2, SGCD, SHANK3, SHKBP1, SHMT2, SHROOM3, SIGLEC1, SIN3B, SKOR1, SLC13A1, SLC16A5, SLC16A7, SLC22A12, SLC25A38, SLC25A47, SLC26A6, SLC2A13, SLC2A5, SLC38A4, SLC39A12, SLC39A13, SLC4A1, SLC4A11, SLC4A9, SLC6A1, SLC7A7, SLC8A2, SLCO2B1, SLIT3, SMARCC1, SMIM32, SNAP47, SNTB2, SON, SORCS3, SORL1, SOWAHC, SPARC, SPATA31E1, SPATA31H1, SPEM2, SPTB, SPTBN2, SPTBN4, SPTBN5, SRSF2, ST6GALNAC1, STARD13, STAT2, STKLD1, STRADA, STXBP1, SUCLA2, SUCLG2, SUGT1, SUN3, SUSD2, SVIL, SYCP1, SYNCRIP, SYNE2, SYP, SYT14, TAF2, TANC1, TAS1R3, TBC1D30, TBC1D9, TBC1D9B, TBCB, TBL1XR1, TCF7L2, TCHH, TDRD5, TECPR2, TENM1, TENM2, TENT4B, TES, TEX14, TFG, TGFB3, THAP10, THEMIS2, TIAM2, TIMP3, TLE2, TLR4, TMED6, TMEM121B, TMEM127, TMEM131L, TMEM132C, TMEM134, TMEM135, TMEM269, TMEM87B, TMIGD2, TNFRSF8, TNIP3, TNPO1, TOP1MT, TP53, TP53I13, TRAP1, TRAPPC5, TRERF1, TRIL, TRIM54, TRIM71, TRIOBP, TRIP10, TRIP6, TRPA1, TRPC1, TRPC5, TRPV4, TSEN54, TSGA10IP, TSPAN14, TTN, TUBD1, TUBGCP6, TXNDC11, TXNDC15, UBE2K, UBE2S, UBR5, USP24, USP28, USP6, USP9X, USP9Y, UTP25, UTP3, VN1R4, VPS13D, WDR43, WDR48, WDR55, WDR64, WDR87, WFDC8, WIPF1, WNK1, WNK2, XCR1, XK, XKR8, XRRA1, YIPF6, YLPM1, ZAN, ZAP70, ZBED4, ZBTB21, ZBTB49, ZC3H10, ZC3H6, ZC3H7B, ZC3HAV1, ZFAT, ZFHX4, ZFP69, ZFR2, ZFYVE21, ZHX3, ZKSCAN3, ZKSCAN4, ZMYND12, ZNF23, ZNF275, ZNF284, ZNF3, ZNF317, ZNF318, ZNF385B, ZNF404, ZNF417, ZNF426, ZNF443, ZNF512, ZNF532, ZNF544, ZNF573, ZNF609, ZNF7, ZNF729, ZNF750, ZNF780A, ZNF787, ZNF862
Column: 42003_2021_2942_MOESM4_ESM.xlsx-Sheet1-Supplementary_Data_1_-_Identified_SNVs_and_INDELs; 42003_2021_2942_MOESM4_ESM.xlsx-Sheet1-Unnamed_60
Caption: Recurrent mutations in oncogenes, such as PIK3CA, have been described in HPV-associated malignancies**1**  Supplementary Data 1

Genes (831): A4GALT, AAAS, ABCA2, ABCC3, ABHD12B, ABHD13, ACADVL, ACTG1, ACTN3, ADAM19, ADAMTS1, ADAMTS15, ADAMTS9, ADAMTSL3, ADGB, ADGRG2, ADGRG3, AFAP1, AFM, AGL, AGO1, AGPAT5, AGXT2, AHNAK2, AKAP3, ALDH1A3, ALKBH1, ALKBH2, AMIGO2, AMPD2, ANKIB1, ANKRD11, ANKRD13C, ANKRD36, ANKRD44, ANKZF1, ANO3, ANO5, AP2S1, AP4B1, APC2, APOB, APOBEC4, AQP4, ARFGEF2, ARHGAP10, ARHGAP12, ARHGAP17, ARHGAP22, ARHGAP42, ARHGEF10L, ARHGEF16, ARMCX4, ARMCX5-GPRASP2, ARPC3, ARSA, ARSL, ASCL1, ASXL1, ATAD3B, ATAD5, ATF2, ATP13A3, ATP13A4, ATP1A4, ATP6V1B1, ATP8A1, ATP8B1, ATRN, ATXN2, BAG2, BAHCC1, BAZ1B, BBS7, BBX, BCAR3, BCL11B, BEND5, BICDL2, BICRA, BLTP1, BLTP2, BRINP3, BSN, BTNL9, C10orf71, C12orf42, C22orf39, C2orf78, C8B, C9, CACNA1C, CACNB3, CALD1, CALR, CAMK2B, CAMK2D, CANX, CARD10, CASP2, CASP8AP2, CBFA2T2, CBX2, CC2D2A, CCDC157, CCDC158, CCDC178, CCDC183, CCDC40, CCDC57, CCN2, CCNB3, CD163L1, CD1E, CD27, CDH23, CDK5RAP1, CDKL5, CDKN3, CDT1, CEACAM18, CEACAM5, CECR2, CELA2B, CELF5, CELSR1, CELSR3, CEP164, CEP85, CFAP251, CFAP74, CFHR2, CGN, CHAC1, CHAF1B, CHD3, CHD4, CHD6, CHEK2, CHN1, CHRD, CHST14, CHTF18, CIAPIN1, CIT, CKB, CLASP2, CLASRP, CLCN2, CLIC2, CLIP1, CNGA3, CNKSR1, CNP, CNTD1, COG4, COL14A1, COL18A1, COL20A1, COL2A1, COL8A2, COPS2, COQ10A, CPT1A, CREB3L3, CRIM1, CRISPLD2, CSMD2, CSNK1G3, CSNK2A3, CTAGE1, CTBP2, CTC1, CTCFL, CYBB, CYGB, CYP8B1, CYRIA, DACH1, DAGLB, DAPK1, DCAF4L2, DCAF5, DCAF6, DCC, DCTN2, DDX60L, DENND4A, DENND4B, DERL2, DERPC, DIAPH1, DLC1, DLGAP1, DMRTA2, DMRTB1, DNAAF4, DNAH14, DNAH17, DNAH2, DNAH6, DNAH7, DNAH9, DNAJB4, DNAJC10, DOCK7, DOCK9, DOHH, DOK2, DOK3, DOK7, DOP1A, DPM1, DSG1, DSG4, DUSP5, EBF2, ECM1, ECPAS, EEF1A1, EFCAB12, EGF, EID3, EIF4EBP1, ELF4, ELL2, ELOA2, ELP2, EMC1, EMC9, ENPEP, EPB41L4A, EPB41L5, EPOR, ERP27, ESPL1, ESS2, ETV3L, ETV6, EXD1, EXOC7, EZH2, F13B, FAHD1, FAM114A1, FAM135B, FAM161A, FAM170B, FAM177B, FAM186A, FAM199X, FANCD2, FASN, FAT2, FBXL14, FBXL17, FBXO38, FBXO6, FBXW10B, FCSK, FDXACB1, FER, FFAR1, FIG4, FKBP9, FKRP, FOXC2, FRMD3, FSIP2, FTO, FZD10, GABRR3, GAK, GAPT, GATA6, GCC1, GCLC, GCNA, GFAP, GGCT, GIGYF2, GJA5, GLUD2, GMIP, GNA11, GNRHR, GOLGA6C, GOT2, GP1BA, GPAM, GPATCH2, GPC3, GPR161, GRB14, GRM2, GRM5, GSPT2, GSTA2, GTF3C1, H2BC13, H3C7, HADHA, HAO2, HAS1, HAUS3, HCN1, HECTD4, HECW2, HELLS, HELZ, HEMK2, HES1, HJV, HLCS, HLX, HMCN1, HMCN2, HMGB2, HMGCL, HNMT, HOXC12, HRNR, HSP90B1, HTR2B, HYCC1, IDI1, IFITM3, IFNA8, IGDCC3, IGF1R, IGFBP6, IHH, IK, IL10RA, IL12RB1, IL18RAP, IL32, IL34, IL7R, IMPG2, INF2, INO80D, IPO5, IQGAP3, IRF5, ITGB5, ITSN1, JAG1, JAK2, JMJD6, JUND, KANSL3, KAT6B, KCNC1, KCNH8, KCNJ15, KCNK7, KCNQ3, KCNS3, KCTD21, KDM5B, KEAP1, KIAA0319, KIAA1217, KIAA2012, KIF15, KIF1B, KIF20B, KIF26A, KIF3B, KIF4B, KLF7, KLHL15, KLHL35, KLLN, KMT2D, KRT18, KRT3, KRT6C, KRT81, LAMA3, LAMA5, LAMB3, LAMC2, LARGE2, LARS2, LCA5, LCE3A, LHFPL4, LIMCH1, LINGO3, LINS1, LIPE, LMAN2, LMNB1, LPO, LPP, LRBA, LRIG2, LRIT3, LRP1B, LRP5, LRP6, LRRC34, LRRC40, LRRC55, LRRC66, LRRC8E, LRRC9, LRRN3, LRTM3, LTA4H, LTBR, LYVE1, MAB21L4, MACROH2A2, MAN2C1, MAP3K11, MAP3K19, MAP4K2, MASP1, MAZ, METAP2, MIB2, MICAL3, MIPEP, MIS18BP1, MISP, MKI67, MMS22L, MOGS, MOSPD2, MPHOSPH10, MRAP2, MRGBP, MRNIP, MROH5, MRPL16, MS4A2, MSL3, MT1E, MTCH1, MTHFD1L, MTREX, MUC5AC, MYH2, MYLK2, MYO16, MYO18B, MYO1A, MYO5A, MYO5B, MYOG, NAALADL2, NADK, NALCN, NBEAL1, NCAPD2, NDUFV3, NEB, NEIL3, NEK9, NEU2, NF1, NFE2L2, NFIL3, NGDN, NID2, NIN, NIPBL, NKX2-1, NLGN2, NOL6, NOTCH1, NOX3, NPHS1, NPRL3, NPTX2, NPY5R, NR3C2, NRXN2, NSD1, NSD3, NSMF, NTHL1, NUP160, NXPE2, OBSCN, OGT, OPA1, OR10G3, OR11G2, OR2A25, OR2B11, OR2T35, OR4M1, OR51I2, OR7G1, OR9Q2, OTOF, OVCH1, P4HA2, PAK2, PALS2, PAPPA2, PARD3, PCDH11X, PCDH15, PCDHA4, PCDHGA10, PCED1A, PCED1B, PCIF1, PCNX1, PCSK5, PDE11A, PDE4A, PDHA1, PDLIM2, PDP1, PDZD8, PEG3, PEX12, PFAS, PFN2, PHF20L1, PHKA1, PHLPP2, PIAS3, PICALM, PIDD1, PIGV, PIK3CD, PKD2L2, PKDREJ, PKP1, PLA2G4C, PLAGL1, PLCB3, PLEKHA6, PLEKHG1, PLOD1, PLPPR3, PLXNA4, PLXNB3, PMEPA1, PML, PMM1, PMVK, PNPO, POC1A, POC5, PODN, PODXL, POGLUT1, POLQ, POLR2A, PORCN, PPFIA2, PPM1E, PPP1R37, PPP2R5D, PRAMEF19, PREPL, PREX1, PRKAR2A, PRKG2, PRMT8, PRMT9, PROB1, PRODH2, PRPF6, PRR12, PRR14, PRR23B, PRRT3, PSMD1, PSMD5, PTCH2, PTGR1, PTK7, PTPRF, PTPRH, PTPRN2, PTTG1IP, PUM3, PURB, QTRT2, R3HDM1, RAB40A, RAB43, RABGGTA, RAD50, RAD51B, RADIL, RADX, RAG2, RANBP2, RASA2, RASAL2, RASGRP2, RAVER2, RAX, RBM15, RBM24, RBP3, RD3, RECQL4, REV3L, RGL4, RGR, RGSL1, RHAG, RHOT2, RIMS1, RNASEL, RNF17, RNF213, RP1L1, RPL22, RPL8, RPS6KA1, RSKR, RSU1, RTEL1, RTN1, RUBCN, RUBCNL, RUNDC3B, SACK1C, SAMD11, SBF2, SCAF8, SCN10A, SEC11C, SEC63, SERINC1, SEZ6, SF3B1, SFMBT2, SGCD, SHANK3, SHKBP1, SHMT2, SHROOM3, SIGLEC1, SIN3B, SKOR1, SLC13A1, SLC16A5, SLC16A7, SLC22A12, SLC25A38, SLC25A47, SLC26A6, SLC2A13, SLC2A5, SLC38A4, SLC39A12, SLC39A13, SLC4A1, SLC4A11, SLC4A9, SLC6A1, SLC7A7, SLC8A2, SLCO2B1, SLIT3, SMARCC1, SMIM32, SNAP47, SNTB2, SON, SORCS3, SORL1, SOWAHC, SPARC, SPATA31E1, SPATA31H1, SPEM2, SPTB, SPTBN2, SPTBN4, SPTBN5, SRSF2, ST6GALNAC1, STARD13, STAT2, STKLD1, STRADA, STXBP1, SUCLA2, SUCLG2, SUGT1, SUN3, SUSD2, SVIL, SYCP1, SYNCRIP, SYNE2, SYP, SYT14, TAF2, TANC1, TAS1R3, TBC1D30, TBC1D9, TBC1D9B, TBCB, TBL1XR1, TCF7L2, TCHH, TDRD5, TECPR2, TENM1, TENM2, TENT4B, TES, TEX14, TFG, TGFB3, THAP10, THEMIS2, TIAM2, TIMP3, TLE2, TLR4, TMED6, TMEM121B, TMEM127, TMEM131L, TMEM132C, TMEM134, TMEM135, TMEM269, TMEM87B, TMIGD2, TNFRSF8, TNIP3, TNPO1, TOP1MT, TP53, TP53I13, TRAP1, TRAPPC5, TRERF1, TRIL, TRIM54, TRIM71, TRIOBP, TRIP10, TRIP6, TRPA1, TRPC1, TRPC5, TRPV4, TSEN54, TSGA10IP, TSPAN14, TTN, TUBD1, TUBGCP6, TXNDC11, TXNDC15, UBE2K, UBE2S, UBR5, USP24, USP28, USP6, USP9X, USP9Y, UTP25, UTP3, VN1R4, VPS13D, WDR43, WDR48, WDR55, WDR64, WDR87, WFDC8, WIPF1, WNK1, WNK2, XCR1, XK, XKR8, XRRA1, YIPF6, YLPM1, ZAN, ZAP70, ZBED4, ZBTB21, ZBTB49, ZC3H10, ZC3H6, ZC3H7B, ZC3HAV1, ZFAT, ZFHX4, ZFP69, ZFR2, ZFYVE21, ZHX3, ZKSCAN3, ZKSCAN4, ZMYND12, ZNF23, ZNF275, ZNF284, ZNF3, ZNF317, ZNF318, ZNF385B, ZNF404, ZNF417, ZNF426, ZNF443, ZNF512, ZNF532, ZNF544, ZNF573, ZNF609, ZNF7, ZNF729, ZNF750, ZNF780A, ZNF787, ZNF862
Column: 42003_2021_2942_MOESM4_ESM.xlsx-Sheet1-Unnamed_47
Caption: Recurrent mutations in oncogenes, such as PIK3CA, have been described in HPV-associated malignancies**1**  Supplementary Data 1

Genes (832): A4GALT, AAAS, ABCA2, ABCC3, ABHD12B, ABHD13, ACADVL, ACTG1, ACTN3, ADAM19, ADAMTS1, ADAMTS15, ADAMTS9, ADAMTSL3, ADGB, ADGRG2, ADGRG3, AFAP1, AFM, AGL, AGO1, AGPAT5, AGXT2, AHNAK2, AKAP3, ALDH1A3, ALKBH1, ALKBH2, AMIGO2, AMPD2, ANKIB1, ANKRD11, ANKRD13C, ANKRD36, ANKRD44, ANKZF1, ANO3, ANO5, AP2S1, AP4B1, APC2, APOB, APOBEC4, AQP4, ARFGEF2, ARHGAP10, ARHGAP12, ARHGAP17, ARHGAP22, ARHGAP42, ARHGEF10L, ARHGEF16, ARMCX4, ARMCX5-GPRASP2, ARPC3, ARSA, ARSL, ASCL1, ASXL1, ATAD3B, ATAD5, ATF2, ATP13A3, ATP13A4, ATP1A4, ATP6V1B1, ATP8A1, ATP8B1, ATRN, ATXN2, BAG2, BAHCC1, BAZ1B, BBS7, BBX, BCAR3, BCL11B, BEND5, BICDL2, BICRA, BLTP1, BLTP2, BRINP3, BSN, BTNL9, C10orf71, C12orf42, C22orf39, C2orf78, C8B, C9, CACNA1C, CACNB3, CALD1, CALR, CAMK2B, CAMK2D, CANX, CARD10, CASP2, CASP8AP2, CBFA2T2, CBX2, CC2D2A, CCDC157, CCDC158, CCDC178, CCDC183, CCDC40, CCDC57, CCN2, CCNB3, CD163L1, CD1E, CD27, CDH23, CDK5RAP1, CDKL5, CDKN3, CDT1, CEACAM18, CEACAM5, CECR2, CELA2B, CELF5, CELSR1, CELSR3, CEP164, CEP85, CFAP251, CFAP74, CFHR2, CGN, CHAC1, CHAF1B, CHD3, CHD4, CHD6, CHEK2, CHN1, CHRD, CHST14, CHTF18, CIAPIN1, CIT, CKB, CLASP2, CLASRP, CLCN2, CLIC2, CLIP1, CNGA3, CNKSR1, CNP, CNTD1, COG4, COL14A1, COL18A1, COL20A1, COL2A1, COL8A2, COPS2, COQ10A, CPT1A, CREB3L3, CRIM1, CRISPLD2, CSMD2, CSNK1G3, CSNK2A3, CTAGE1, CTBP2, CTC1, CTCFL, CYBB, CYGB, CYP8B1, CYRIA, DACH1, DAGLB, DAPK1, DCAF4L2, DCAF5, DCAF6, DCC, DCTN2, DDX60L, DENND4A, DENND4B, DERL2, DERPC, DIAPH1, DLC1, DLGAP1, DMRTA2, DMRTB1, DNAAF4, DNAH14, DNAH17, DNAH2, DNAH6, DNAH7, DNAH9, DNAJB4, DNAJC10, DOCK7, DOCK9, DOHH, DOK2, DOK3, DOK7, DOP1A, DPM1, DSG1, DSG4, DUSP5, EBF2, ECM1, ECPAS, EEF1A1, EFCAB12, EGF, EID3, EIF4EBP1, ELF4, ELL2, ELOA2, ELP2, EMC1, EMC9, ENPEP, EPB41L4A, EPB41L5, EPOR, ERP27, ESPL1, ESS2, ETV3L, ETV6, EXD1, EXOC7, EZH2, F13B, FAHD1, FAM114A1, FAM135B, FAM161A, FAM170B, FAM177B, FAM186A, FAM199X, FANCD2, FASN, FAT2, FBXL14, FBXL17, FBXO38, FBXO6, FBXW10B, FCSK, FDXACB1, FER, FFAR1, FIG4, FKBP9, FKRP, FOXC2, FRMD3, FSIP2, FTO, FZD10, GABRR3, GAK, GAPT, GATA6, GCC1, GCLC, GCNA, GFAP, GGCT, GIGYF2, GJA5, GLUD2, GMIP, GNA11, GNRHR, GOLGA6C, GOT2, GP1BA, GPAM, GPATCH2, GPC3, GPR161, GRB14, GRM2, GRM5, GSPT2, GSTA2, GTF3C1, H2BC13, H3C7, HADHA, HAO2, HAS1, HAUS3, HCN1, HECTD4, HECW2, HELLS, HELZ, HEMK2, HES1, HJV, HLCS, HLX, HMCN1, HMCN2, HMGB2, HMGCL, HNMT, HOXC12, HRNR, HSP90B1, HTR2B, HYCC1, IDI1, IFITM3, IFNA8, IGDCC3, IGF1R, IGFBP6, IHH, IK, IL10RA, IL12RB1, IL18RAP, IL32, IL34, IL7R, IMPG2, INF2, INO80D, IPO5, IQGAP3, IRF5, ITGB5, ITSN1, JAG1, JAK2, JMJD6, JUND, KANSL3, KAT6B, KCNC1, KCNH8, KCNJ15, KCNK7, KCNQ3, KCNS3, KCTD21, KDM5B, KEAP1, KIAA0319, KIAA1217, KIAA2012, KIF15, KIF1B, KIF20B, KIF26A, KIF3B, KIF4B, KLF7, KLHL15, KLHL35, KLLN, KMT2D, KRT18, KRT3, KRT6C, KRT81, LAMA3, LAMA5, LAMB3, LAMC2, LARGE2, LARS2, LCA5, LCE3A, LHFPL4, LIMCH1, LINGO3, LINS1, LIPE, LMAN2, LMNB1, LPO, LPP, LRBA, LRIG2, LRIT3, LRP1B, LRP5, LRP6, LRRC34, LRRC40, LRRC55, LRRC66, LRRC8E, LRRC9, LRRN3, LRTM3, LTA4H, LTBR, LYVE1, MAB21L4, MACROH2A2, MAN2C1, MAP3K11, MAP3K19, MAP4K2, MASP1, MAZ, METAP2, MIB2, MICAL3, MIPEP, MIS18BP1, MISP, MKI67, MMS22L, MOGS, MOSPD2, MPHOSPH10, MRAP2, MRGBP, MRNIP, MROH5, MRPL16, MS4A2, MSL3, MT1E, MTCH1, MTHFD1L, MTREX, MUC5AC, MYH2, MYLK2, MYO16, MYO18B, MYO1A, MYO5A, MYO5B, MYOG, NAALADL2, NADK, NALCN, NBEAL1, NCAPD2, NDUFV3, NEB, NEIL3, NEK9, NEU2, NF1, NFE2L2, NFIL3, NGDN, NID2, NIN, NIPBL, NKX2-1, NLGN2, NOL6, NOTCH1, NOX3, NPHS1, NPRL3, NPTX2, NPY5R, NR3C2, NRXN2, NSD1, NSD3, NSMF, NTHL1, NUP160, NXPE2, OBSCN, OGT, OPA1, OR10G3, OR11G2, OR2A25, OR2B11, OR2T35, OR4M1, OR51I2, OR7G1, OR9Q2, OTOF, OVCH1, P4HA2, PAK2, PALS2, PAPPA2, PARD3, PCDH11X, PCDH15, PCDHA4, PCDHGA10, PCED1A, PCED1B, PCIF1, PCNX1, PCSK5, PDE11A, PDE4A, PDHA1, PDLIM2, PDP1, PDZD8, PEG3, PEX12, PFAS, PFN2, PHF20L1, PHKA1, PHLPP2, PIAS3, PICALM, PIDD1, PIGV, PIK3CD, PKD2L2, PKDREJ, PKP1, PLA2G4C, PLAGL1, PLCB3, PLEKHA6, PLEKHG1, PLOD1, PLPPR3, PLXNA4, PLXNB3, PMEPA1, PML, PMM1, PMVK, PNPO, POC1A, POC5, PODN, PODXL, POGLUT1, POLQ, POLR2A, PORCN, PPFIA2, PPM1E, PPP1R37, PPP2R5D, PRAMEF19, PREPL, PREX1, PRKAR2A, PRKG2, PRMT8, PRMT9, PROB1, PRODH2, PRPF6, PRR12, PRR14, PRR23B, PRRT3, PSMD1, PSMD5, PTCH2, PTGR1, PTK7, PTPRF, PTPRH, PTPRN2, PTTG1IP, PUM3, PURB, QTRT2, R3HDM1, RAB40A, RAB43, RABGGTA, RAD50, RAD51B, RADIL, RADX, RAG2, RANBP2, RASA2, RASAL2, RASGRP2, RAVER2, RAX, RBM15, RBM24, RBP3, RD3, RECQL4, REV3L, RFLNA, RGL4, RGR, RGSL1, RHAG, RHOT2, RIMS1, RNASEL, RNF17, RNF213, RP1L1, RPL22, RPL8, RPS6KA1, RSKR, RSU1, RTEL1, RTN1, RUBCN, RUBCNL, RUNDC3B, SACK1C, SAMD11, SBF2, SCAF8, SCN10A, SEC11C, SEC63, SERINC1, SEZ6, SF3B1, SFMBT2, SGCD, SHANK3, SHKBP1, SHMT2, SHROOM3, SIGLEC1, SIN3B, SKOR1, SLC13A1, SLC16A5, SLC16A7, SLC22A12, SLC25A38, SLC25A47, SLC26A6, SLC2A13, SLC2A5, SLC38A4, SLC39A12, SLC39A13, SLC4A1, SLC4A11, SLC4A9, SLC6A1, SLC7A7, SLC8A2, SLCO2B1, SLIT3, SMARCC1, SMIM32, SNAP47, SNTB2, SON, SORCS3, SORL1, SOWAHC, SPARC, SPATA31E1, SPATA31H1, SPEM2, SPTB, SPTBN2, SPTBN4, SPTBN5, SRSF2, ST6GALNAC1, STARD13, STAT2, STKLD1, STRADA, STXBP1, SUCLA2, SUCLG2, SUGT1, SUN3, SUSD2, SVIL, SYCP1, SYNCRIP, SYNE2, SYP, SYT14, TAF2, TANC1, TAS1R3, TBC1D30, TBC1D9, TBC1D9B, TBCB, TBL1XR1, TCF7L2, TCHH, TDRD5, TECPR2, TENM1, TENM2, TENT4B, TES, TEX14, TFG, TGFB3, THAP10, THEMIS2, TIAM2, TIMP3, TLE2, TLR4, TMED6, TMEM121B, TMEM127, TMEM131L, TMEM132C, TMEM134, TMEM135, TMEM269, TMEM87B, TMIGD2, TNFRSF8, TNIP3, TNPO1, TOP1MT, TP53, TP53I13, TRAP1, TRAPPC5, TRERF1, TRIL, TRIM54, TRIM71, TRIOBP, TRIP10, TRIP6, TRPA1, TRPC1, TRPC5, TRPV4, TSEN54, TSGA10IP, TSPAN14, TTN, TUBD1, TUBGCP6, TXNDC11, TXNDC15, UBE2K, UBE2S, UBR5, USP24, USP28, USP6, USP9X, USP9Y, UTP25, UTP3, VN1R4, VPS13D, WDR43, WDR48, WDR55, WDR64, WDR87, WFDC8, WIPF1, WNK1, WNK2, XCR1, XK, XKR8, XRRA1, YIPF6, YLPM1, ZAN, ZAP70, ZBED4, ZBTB21, ZBTB49, ZC3H10, ZC3H6, ZC3H7B, ZC3HAV1, ZFAT, ZFHX4, ZFP69, ZFR2, ZFYVE21, ZHX3, ZKSCAN3, ZKSCAN4, ZMYND12, ZNF23, ZNF275, ZNF284, ZNF3, ZNF317, ZNF318, ZNF385B, ZNF404, ZNF417, ZNF426, ZNF443, ZNF512, ZNF532, ZNF544, ZNF573, ZNF609, ZNF7, ZNF729, ZNF750, ZNF780A, ZNF787, ZNF862
Column: 42003_2021_2942_MOESM4_ESM.xlsx-Sheet1-Unnamed_62
Caption: Recurrent mutations in oncogenes, such as PIK3CA, have been described in HPV-associated malignancies**1**  Supplementary Data 1

Paper: PMC8688513
